Paper: PMC10730836
Gene lists read by software from the paper's tables and supplementary files (Rummagene). Names were converted to human gene symbols, whatever the organism studied; row order is not kept.

Column: 41467_2023_44126_MOESM4_ESM.xlsx-EGA4548_PA_RBFOX2_PSI_CE-geneName
Caption: We next investigated whether these RBFOX**2**  Supplementary Data 2
Genes (36): HYCC1, UAP1, UTRN, EXOC1, RELCH, SEC31A, RAC1, MAP3K7, MPRIP, SEPTIN6, TJP1, SPAG9, APP, DST, DIAPH1, EPB41, MARK3, ECT2, ENAH, CTTN, HMGCL, DIAPH2, CLSTN1, SVIL, RBFOX2, ADGRG6, APBB2, ADD3, NF2, MYL6, KIF13A, EPB41L2, ABI1, GOLIM4, FAT1, DNM2

Column: 41467_2023_44126_MOESM4_ESM.xlsx-EGA4548_PA_RBFOX2_TPM_targets-geneName; 41467_2023_44126_MOESM4_ESM.xlsx-EGA4548_LV_RBFOX2_PSI_CE-geneName; 41467_2023_44126_MOESM4_ESM.xlsx-EGA4548_LV_RBFOX2_TPM_targets-geneName
Caption: We next investigated whether these RBFOX**2**  Supplementary Data 2
Genes (37): MPRIP, TJP1, MYL6, SPAG9, DST, HYCC1, DIAPH1, ENAH, UTRN, DNM2, SEC31A, RBFOX1, MAP3K7, NF2, EPB41L2, RAC1, ADD3, CLSTN1, FAT1, EPB41, APP, RBFOX2, DIAPH2, HMGCL, SEPTIN6, MARK3, APBB2, RELCH, KIF13A, CTTN, GOLIM4, SVIL, UAP1, ECT2, ADGRG6, ABI1, EXOC1

Column: 41467_2023_44126_MOESM4_ESM.xlsx-CPTAC_PA_RBFOX2_PSI_CE-geneName_TPM; 41467_2023_44126_MOESM4_ESM.xlsx-CPTAC_PA_RBFOX2_TPM_targets-geneName_TPM
Caption: We next investigated whether these RBFOX**2**  Supplementary Data 2
Genes (37): ADGRG6, DIAPH1, GOLIM4, MYL6, ADD3, DNM2, ENAH, APP, EPB41, DST, HMGCL, ABI1, APBB2, RAC1, MPRIP, CTTN, DIAPH2, SPAG9, FAT1, UAP1, TJP1, MARK3, CNNM2, SEPTIN6, ECT2, CLSTN1, NF2, SEC31A, RELCH, SVIL, SYNE2, EPB41L2, HYCC1, MAP3K7, EXOC1, UTRN, KIF13A

Column: 41467_2023_44126_MOESM3_ESM.xlsx-Cell_lines_splicing-Gene_Symbol
Caption: expression in the cell line pairs replete and depleted for RBFOX2 (MiaPaCa2, 4039, and Panc**1**)  Supplementary Data 1
Genes (2493): ADPRH, ARHGEF39, CCL2, NPIPB3, CCDC91, ANKRD31, CAPN12, DEK, S100A4, ZNF506, SCML2, PRUNE2, DCP1A, HIBCH, NPHP4, PRTFDC1, FAN1, DMWD, EPS8, ELMOD1, NEK1, COL26A1, GALT, NFIB, HMSD, GOLGA8M, UBE3C, CEP126, PKD2, RICTOR, AGBL2, SPATA6, PTK7, TMEM170B, ECHDC2, OSBPL10, STAG1, TMEM161B, PTPRM, EPB41, IRAG2, TRIM68, NPEPPS, KNTC1, TTC23, ECHDC1, CYFIP2, SAMM50, TBC1D8B, B4GALNT3, MINDY3, DEPDC1B, PIGK, CRISP3, ZNF596, ZNF185, TARBP1, BTBD19, SLC2A14, IL27RA, CEP250, IHO1, ZNF37A, KMT2C, CDHR2, IAH1, PTPRO, ADD3, MTMR12, CCNC, SNX27, DIAPH3, SYVN1, TSPAN16, ZNF618, HOXB6, RGS20, CYGB, AKAP8L, FOXN3, NPHP3, TPM1, ANK2, TNS3, DFFB, PGD, HCFC1R1, FGFR2, RBM26, EML4, GREB1L, ANGEL2, C1S, KNL1, LOC102724197, GNAQ, RGS16, CWF19L2, NDRG3, CHRNB4, KPNA5, FLYWCH1, ANTXR2, SDK2, PGF, COQ2, SLC16A9, ZNF343, DEPDC7, OSGEPL1, ROBO1, IFT140, SMAGP, MAP2K5, CLTC, LAMC2, DNAJB14, CXCL1, SMU1, CD55, RAD18, DDHD2, FAM169A, RPLP0, DNAH17, MPZL1, FHIP1A, WDR7, IRAG1, ERICH2, ADCY3, COL5A1, PRKAG2, TSEN15, KAT2A, HERC2, CNOT7, DET1, TNFAIP8, NCK1, SIGLECL1, FBF1, ZNF169, PHF13, CYFIP1, PPARGC1B, ABCC5, ADORA1, APP, SEC31B, CDC14A, ATXN10, CTNND1, MRPL19, PDE6C, CAPN8, COG4, DHRS7, DDX3X, SEC16B, CFAP74, NSMAF, USP50, SLC38A3, HMGA2, HMCN2, HERC3, KLC2, ERAP1, DIAPH1, CNTRL, COG5, ST8SIA2, NFATC3, GLB1L2, PTPN13, CERKL, COL24A1, USP45, PTPN5, UBE4B, MCFD2, SCN5A, EFCAB10, FAM13A, SHANK2, AGXT, CSAD, DST, TP53I11, KDSR, SHQ1, CSF2RA, SERPINA3, SERP2, GNAI1, CORIN, SCARB1, IFIT3, BBOF1, HAUS5, MYL3, CNTNAP2, HACD1, TYRO3, MXRA8, APTX, B3GLCT, SPRYD4, RIC1, TRO, HECTD3, IRX5, SERPINB2, TBC1D31, NPIPB4, PPP2R5E, EPHB6, ZNF90, MAPKAPK3, UNC5D, APOE, TEAD1, YIPF3, KLK2, KDM2B, CAMSAP1, TMED2, RGS7, STK33, TNC, DZANK1, SVEP1, CLIP1, UAP1, CAST, F8, ZFX, FAM135A, COL12A1, APBA2, NCAPH, MIB1, MACROH2A1, DTNA, GTPBP2, PRKAG1, RIMKLB, AP4S1, KCNC4, CCDC149, RBM39, GBP4, POLR3B, PSTPIP2, HMMR, ACAD9, UBR7, STK32B, SART3, UTP25, UBE2I, CEP76, AMPD3, SMAD2, NIP7, CASQ1, RTTN, ATXN3, ZFAND1, TRPM3, AUTS2, PCDHB4, CCL17, SMC1B, ALDH1A3, SNX13, MITF, LRP8, RRAGB, CABYR, BORCS7, ZNF195, CCDC33, SLC22A2, AADAT, HPGD, WTIP, THOC1, MYLK4, CTSH, CD44, SLC37A3, CEP57L1, DAO, ZNF197, GLIPR1L1, TRAPPC2, PKIB, NREP, ABHD2, ZNF423, MAP3K1, SRP9, ACAP2, GPX7, PTBP2, AFMID, RBFOX2, PHOSPHO2, LMO7, LGALS3, LAPTM4B, CENPI, MALT1, UBN1, PNLIP, TRAPPC3, NMRAL1, HR, LAG3, CLIC4, C2CD5, PREX2, BMP2K, NAP1L1, LIN52, ANKRD30A, CENPT, NFRKB, C10orf143, UTP4, RASL11A, ELAPOR2, PACSIN2, UBASH3B, SPA17, ZGRF1, BPI, FHL1, GABBR2, KAZN, FRAS1, CNNM2, TMC1, CCDC171, PADI3, SLC25A12, METTL16, HNRNPUL1, OBSL1, BATF3, GCNT2, ACOX2, SRPX2, CSTF3, ABCB5, ECSIT, EXD2, OSBPL8, SARDH, ESRRB, HLTF, USP10, CP, MEN1, RPS24, KIAA1191, BTD, CALML4, KRT7, POP1, MGAT4A, AKAP6, PPARA, RNF135, CD207, NRG1, PDZD11, FGF7, CPD, ERO1B, ZC3H8, GRM8, STX2, SMAD1, LGALS8, SLC12A6, PYM1, JTB, PAFAH2, SELENOI, ENTPD5, CEP162, GPR75, ATP11C, SVIL, TGM5, SEC11A, TMPRSS7, MGAT5B, DDX25, NCMAP, PRKAR2B, PRPF18, P3H2, ZNF276, PPFIBP1, B3GNT8, ITPRIPL1, PPP1CB, MPP3, NUP107, PORCN, MIA2, FERMT2, LRP12, ATF3, IL1B, C12orf75, R3HDM1, BBX, CTSF, NPIPB9, SBF2, FAM161B, RECK, SERPINA1, KCTD20, FLRT2, ERBIN, IL32, BLTP1, PTPRS, STAM, RBM23, MAPK13, TP53TG3C, ZMYND8, LSR, MCM8, PRR11, FANCM, GK5, RAI14, SPATA31A1, BAG1, DNAJC6, ASTE1, COL11A1, MICOS10, PRKACB, FTSJ1, LAMA3, MUC16, ERGIC3, SLC17A5, RHBDF2, DNAJC12, PASK, MAEA, ATG4C, DNAJC24, ARMCX4, PDE4B, FGFR1, FKBP14, CD58, WWC1, LSM6, THAP3, CES4A, RAMP3, EPRS1, LHX1, AP1G2, CCDC181, FKBP3, KCNMB3, FAM149B1, SLC5A6, APOL3, FBXO38, UBR3, SALL4, FAM177A1, SLC24A1, AAK1, BDP1, ASH2L, TRMT11, EEF1AKMT3, AGO4, DENND5B, ABCA9, PPIF, CCDC47, ZNF286A, ABI1, DNAAF4, SMYD1, ZNF519, POMT2, EEFSEC, TRIM16, RTCA, AJUBA, NUDT16, CDK5RAP2, ZNF221, TRPV3, STUB1, NADK2, PTH2R, KCNMB1, TDRD10, PIM2, UACA, LUC7L3, CTSC, UBR5, SPANXN4, LRRC37A2, TSSC4, TRPM6, PGGHG, TMEM177, FCGR2A, SLC25A35, CIRBP, TUBGCP4, SDR42E1, UQCRB, TMEM63C, NLGN3, SMYD3, CLEC17A, RBIS, EML6, PRIM2, PPP2R5C, GLMN, NAV2, CHAF1B, MYO5B, SLC14A2, MT4, MPRIP, EBNA1BP2, PHF20, HHLA1, NPHS2, VEZT, ZDHHC13, MYO1B, SPAG9, PLXNC1, KIF21A, PEX2, RRP9, PSME3IP1, PHF20L1, MST1, TMEM205, OLAH, NGLY1, MAPK8IP3, SMPD4, HNF4G, ECI1, TNR, AK3, SAR1A, VWF, RPL31, CCP110, CDK13, CD226, TRABD2A, MATCAP2, CHKA, ZNF142, KCTD9, DIS3L2, FNBP1L, SH3BP5, KARS1, SPATA31F3, PSD3, CXCL17, CEP112, SLC4A7, POGLUT1, PCDH7, PAQR3, RPUSD4, RPS25, RPS23, CCN4, SLC11A2, HCFC2, RAB39A, PPA1, ADM, CHMP2B, ETNK2, USP18, TM4SF19, PLEKHA3, NUAK1, DPM1, SGO2, MLLT10, RBP7, DMC1, EPB41L3, ELOVL7, PIGT, CFB, ZNF3, RGS8, MAST4, MTSS1, ATPAF1, PHGDH, WDR81, ANKRD55, CCSER2, TEX29, RAD17, VEPH1, MAP4, GALK2, AHI1, CLCNKA, REEP6, ETFA, TVP23B, ADORA2A, SLC27A5, TIMM23B, HIF1A, FGF9, TTLL6, RPH3A, GPRASP2, ITGA8, PLCH2, RND3, THSD4, MRPL48, ABHD14A-ACY1, ADGRL2, GOLGA8S, URI1, FBXL2, PIH1D1, PAX6, TAC1, JMJD8, NACC2, ATP10B, BACH2, CORO6, AAMDC, ARAP3, DISP2, TENT5C, HDLBP, GPT2, TTC39B, PIEZO2, SPG7, RNF13, AFAP1L2, DOCK7, BID, GSTA2, RPS6KA5, CNTLN, ZNF649, PHACTR1, SNRPD3, ARFGEF1, MCOLN3, TBC1D4, SYNE2, GUCY2D, PRRG4, CEP41, ZFPL1, MANEA, CFAP20, DDX42, QPCTL, ARMC12, ANO2, CLASP1, DENND2B, MORF4L1, CNTF, FER1L5, NCOA6, TMEM260, CKLF-CMTM1, ZDHHC14, DDX60, SLC45A4, PIGR, CACNA2D3, ECPAS, NAA16, ATP6AP2, TBC1D32, PPP4R4, MAT2B, NR2E3, TRIM7, DRP2, SRSF10, NIPAL3, EPN1, P2RX6, FBXO44, DISP1, NPAS1, SMG6, LYPD6B, NEK2, CLPB, RNFT1, CCDC122, CCDC88C, SFXN3, WASF1, TRDMT1, FYN, HSD17B2, PARVG, RAPGEF1, LMO3, DMPK, CTDSPL2, RNF8, PLEKHA1, SETD6, VPS36, CCDC66, NDEL1, SIN3A, REL, PHIP, GALNT7, MAPKAP1, SMN1, ZFAND6, HMGN5, GGCX, MAP3K5, IMPDH1, TMEM63A, HOMER2, TP53BP2, HK2, ADGRG6, ENTPD1, KCNK10, MND1, CASR, SINHCAF, CYP1B1, HERC6, MB, NDUFC1, E2F3, DOCK4, MICALL2, UBE2E1, TUBD1, SLC25A19, GBP5, TMEM11, ANKRD49, E4F1, NOX3, MYO15B, AP2A1, MYDGF, SLC27A6, MAP4K2, DMAP1, HYCC2, LSM14B, TNFAIP3, TMEM68, CD82, KIF13A, JAK2, WDFY3, ANKRD36C, PAPPA, RWDD2B, CADPS2, PRELP, STAP2, ROBO3, UBA3, SLC23A1, HYCC1, ADNP2, PSD2, WDR17, LMBR1, DBNDD2, FAM24B, SFMBT2, TCAF1, VGLL4, TBC1D5, USP8, ITSN1, TBCB, CUZD1, DDX27, RYBP, CTSK, TFE3, BCS1L, BCL9L, MARCO, LINGO2, UBE2D3, MICOS13, POGZ, MED12, CDHR3, RRAGD, CPEB4, PTPN23, GGT1, DISC1, PXK, YBX2, DNM1L, C6orf89, NPRL3, RNPC3, CARNMT1, PNISR, C12orf42, SMIM29, GATM, SEMA4G, WNK1, PPP1R9A, PTGDS, WWC2, POLR1D, UGGT1, SATB1, ATP1A2, ATXN2, IDH3G, SYNE1, DZIP1, SMARCC2, SYNGR3, SECISBP2L, RASSF4, SGSH, MYL6, KLHL1, EIF5B, HACD3, POPDC3, OLR1, AP1S2, FKBP7, ADORA2B, DSG4, IL22RA2, MBNL1, ATP8B1, WSB1, ASIC4, TULP4, CMTM1, MYSM1, FMN1, NDST1, TMEM165, PREP, CLCN1, SP100, YWHAZ, ZNF100, ABHD18, KIAA1328, SIL1, AK4, PHLPP2, MAN1C1, PCID2, NUP88, C16orf95, PHGR1, ERVK3-1, TRAF4, LRRC28, ESRRG, SPECC1, ASCC2, HOOK1, MLH1, NOM1, MEIS1, CLDN7, ATG101, SLC2A5, CASP10, ADAMTS12, ZSCAN2, HOXA7, USP38, DRC1, HMBS, MCRIP1, GZMH, ENTREP3, APOL2, SIDT1, NUDCD3, SCAF11, MICAL3, ITGB3BP, CASP8AP2, MEIS2, ADAMTS16, GULP1, C15orf61, CEP290, KIAA1217, HAUS2, PTPN14, RNF139, SLC41A2, CTNS, TEP1, FAR1, ZFAND5, SH3BGR, CEP350, ACTN4, TET3, FIGNL1, GCH1, TOR2A, SUPT4H1, NARS2, RBM33, TMCC1, SLC3A2, LIN9, ITPK1, KIFC3, CD36, TNRC6B, ATG16L1, DKK3, ALS2, PDLIM3, SMIM11, ZNF45, KBTBD8, WWC3, ATP5F1C, VWDE, ZNF675, MYH10, UROC1, ELAPOR1, STAMBP, CNOT11, HIGD1A, TP53BP1, IKZF3, CDK2, DPH5, XIRP2, PDGFRL, PPP1R12A, DUSP2, GLDC, DBF4, LPCAT3, MITD1, ITPR2, USP42, COL15A1, CAPRIN2, APOD, CEPT1, PRKCE, ACVR2A, RGS13, TEX14, SMAD9, MPI, FAM227A, DMXL1, ENDOV, KLK3, SERTAD4, ZBTB7C, CD3G, EHBP1L1, LRIG3, TPST1, NUP160, CHID1, RIPK2, PSMD5, SLC38A7, CDKN1A, BRS3, PGM5, WASHC2C, ADPGK, SMARCAL1, TPPP2, RAET1E, HERC4, LACTB, USP25, PAM, TUFT1, COBLL1, ZNF99, DPP3, CSF3, FLT1, PCSK6, MUC5AC, PIP5K1B, TBCK, STN1, TFCP2, MED30, MIA3, RBM43, PACRGL, SOD2, THNSL2, RFTN1, CCDC102B, RUFY2, ZNF292, ZNF391, DGKA, TM2D1, RNF166, SLC40A1, DROSHA, PLD1, TRIM6, SUPT3H, TCEANC, MYBPC3, PBX1, ASB9, CDK10, CDNF, UQCC5, SAMD4A, MYO10, DTNBP1, RSRP1, SENP6, CPED1, CACNA1A, RUFY1, AHCTF1, CENPN, SELENBP1, TAF1, BCLAF1, ZFYVE16, GNPDA1, AGRN, PTPRG, APLF, CREB3L2, SUN1, CDK5RAP3, SUPT6H, BRWD1, LNP1, BEX5, FGD6, ANKRD36, THRA, NAALADL2, ZNF527, FANCL, JAK3, EREG, HMCN1, PLEKHH1, USO1, TTC3, NUDT6, SPAG7, PRDM11, ZNF780A, PALB2, TPK1, TM2D3, MRPS11, NHSL2, SPDYE3, CAV1, LRRIQ3, PCDH9, MFSD11, ARHGEF2, TIE1, EIF3M, ANOS1, ST6GAL1, NPAS2, SLFN5, CEP135, BTG2, PTGR1, CCDC73, ATL2, LITAF, TOLLIP, F2RL3, PLEK2, FARP2, ZNF521, YPEL2, ANAPC10, ATP11A, MRPS22, CRMP1, TSPAN31, KITLG, LDHC, PBRM1, COPZ1, PTCH1, RABEP1, PLSCR4, CDC27, SLC19A1, TMEM50B, ADARB1, USP37, ZDHHC2, SERF2, DCAF6, CUL7, RPS6KL1, IFIT1, MARK3, TMEM39B, PKD1L3, DMGDH, SNTB2, GFPT1, TASP1, CHEK2, PIGB, KCNAB2, KAT6A, MFSD1, NFYA, PPP1R15B, SGK1, NRXN1, RRM2B, NOXRED1, RDH5, RASAL2, SLC35A1, UBA1, CPSF4, PRR3, SPATA1, EFCAB14, YTHDC2, PLXDC1, ESYT1, PLOD2, MUC22, INA, PPOX, C1QTNF4, FOXP1, NEDD4L, NMT2, SPICE1, PTGES3, SLC48A1, SNRNP25, LRRC49, ATG2B, NEB, SF3B1, STX5, CELSR1, NKD1, FRMD4A, EPB41L2, DHX8, ING5, YTHDC1, PROM1, CELA3B, PARD3B, TTPAL, KLK7, ZNF613, CHD9, SLC24A4, QTRT1, KLHL23, GLIPR2, CASP4, CNST, IQCB1, GSDME, DENND2C, GIN1, PSMD6, HAT1, MICU1, PDZK1, CLHC1, EXOC4, USP2, METTL2B, MEST, DAW1, ADAM33, ELOVL6, NUMB, AARD, NDC1, SEC22B, CABLES1, CLCN5, SEMA3E, SPDYE5, HECTD1, CENPE, BCKDHA, CCDC88A, ARHGAP10, TMCO4, SH3TC2, RBM6, TDP2, SYT1, HARS1, TBC1D15, CANX, ITIH2, FAXDC2, GABBR1, ERCC3, PLEKHA2, MROH1, STAB2, EMC10, AQP4, IKZF2, GRIA3, TMOD2, HEATR6, IL17RB, TMOD4, DIP2B, POLG, CEP44, CGNL1, ZNF211, UGGT2, HLA-DMA, GOSR1, NPIPB15, MGAT4C, SLC22A1, NSUN6, XPO5, NUTM1, PCLO, TEAD3, ACLY, BRIX1, MBOAT2, LRRK2, NRK, SEC62, GAK, PAPOLG, ANKRD6, BANK1, SYN2, SAP30BP, TNS2, NIT1, TTF2, INTS7, USF1, PCNX1, PRKD2, CHD6, CCDC25, PRKRIP1, GAB1, RALGAPA1, LMBR1L, SUPV3L1, HSD17B7, DPY19L1, RHBDD1, ARAP2, NDUFV1, S100A13, SLC35D4, ADAM9, STPG1, NXF1, LIPN, ENPP2, CCDC141, MYO9B, ANXA10, DCTN1, CCDC7, PTCH2, C8orf88, GNPTAB, CDC16, UTY, THOC5, CBR1, NTN4, LIFR, ITPR1, NIPBL, COP1, FOXN2, SERF1A, LARP4, ZNF226, ATG10, WIPI2, SLAIN2, FGD4, MIS18BP1, UCHL5, CCDC138, ZFAND4, PHF14, ZNF267, GASK1B, PSTK, STK10, NFKB2, NLGN4X, LRRFIP2, RBMS2, IL5RA, MXRA7, LRCH4, MIER1, ENPP3, UNC80, DAB2, COX15, RBFOX1, INPP5K, SNX29, NT5C2, RNLS, NME9, TFAP2A, CDC42EP4, TMEM45A, B4GALT6, PPEF2, ODF2L, TESK2, SLC39A8, POM121C, H4C6, PAQR5, XYLB, LIN54, CLCA1, PUF60, ORC5, MON2, PFN4, ULK2, LYPLA1, TPTE, SQLE, ZDHHC21, NSD1, ADGRE1, ANKDD1B, SLIT2, SLC13A1, PPFIA1, SCN8A, TRPA1, TNFSF12-TNFSF13, FNBP1, NNMT, AREL1, KIF16B, FAM53C, ERICH1, CCDC169, ARHGAP24, ADCY9, MTHFD2L, PKP4, DNPEP, EZH1, IL17RD, SEMA3F, ZNF823, CYP2D6, ADCY4, KIF1B, ACSL1, RFX4, PITPNM2, DDX23, THRB, RANBP17, IFT25, FIP1L1, TTLL3, MED13, CCNQ, ZNF677, DYTN, CDC42BPB, SRPRB, PRICKLE1, JMJD1C, MMP1, PRSS58, OAT, GYPC, PPIL6, DNAH14, TJP1, CPT1A, DNAH5, TRPM8, BZW2, DHODH, SFXN2, ATP6V0A2, ARG2, TMA16, FBXW10B, ENOSF1, ZNF660, MYO5C, APOBEC3F, POLRMT, UBE2G1, FCMR, VASH2, TINAG, SEZ6L, AAAS, KLRG1, SMURF2, CLINT1, RBPMS2, CD68, OGG1, FHL2, CEMIP2, CMTR1, KIAA0825, GCSAML, CFAP210, PICALM, CRHR1, CHD1L, SLC22A5, DENND2A, SCNN1A, NELFCD, ZNF592, RPL39L, KRT86, FXYD5, COL4A6, NHSL1, ATP6V1E2, SRGAP3, FLAD1, MON1B, TRAPPC11, NMNAT3, METTL4, ABLIM3, BMS1, ATP2A3, EBF3, CMAS, SLC38A1, BLOC1S6, PLAUR, SPATS2L, KLHDC8B, ACAT1, ATP1A3, SQOR, EML5, GJC1, TUSC2, ZNF532, FEN1, NASP, CREM, SYTL2, POLR1C, SLC47A2, NLGN1, CEP170, TMEM150C, MSANTD3, AS3MT, LAT2, NMNAT2, SLC7A10, VWA3B, ALPK2, PDE4DIP, CSNK1G3, FRG2B, ZSWIM7, WRN, WDR20, PCNX2, ARHGEF3, IMPACT, SLC37A2, CALM3, CTTN, TEF, DDAH1, USP24, LYSMD1, COL6A3, HELZ, CTHRC1, SNX2, GOLM1, SLC38A9, NAPRT, COX5A, DNAH7, PDCD11, CROT, EPHX4, STAMBPL1, THSD7A, ZCWPW1, ALPP, FCHO1, SYTL3, S100A1, PLEKHG3, VASH1, ITGA2B, SERPINI1, CINP, GLE1, ATG7, CAPG, PIP5K1C, TUBB6, TEX38, ZNF492, SEMA6A, GOLIM4, ABCA2, NETO2, PSMD2, ANKRD44, ABCA6, RABGAP1L, MGME1, CLASP2, MPP4, FECH, DNAI3, HDHD5, PHC3, RTN3, WT1, EFCAB5, SMC5, SCAP, LAIR1, ELMOD2, FSD1L, WDR33, LCP1, N4BP2, ZNF451, SLC6A16, GOLGA8T, TIMM44, TARDBP, AOX1, ARPP21, TNNT3, GCLC, NMBR, APBB2, VPS13A, COL1A2, FAM174B, MAP3K13, FAM184A, KATNAL2, PPP5C, URB2, CLSTN1, USP28, MYRFL, CDH26, SLC44A1, FNDC3B, SELE, CDC40, PTK2B, TKT, HMGA1, DHX58, CC2D2A, ITSN2, USP48, RREB1, ROCK2, IL16, ACOXL, FABP7, SMIM18, ST6GALNAC5, ITGB1, TTLL4, STK38, TIGD7, AKAP1, ICAM1, ZNF609, ZNF554, STAU1, ZNF791, ZMAT1, NRN1L, CCHCR1, BIRC6, PIGC, THBS4, CACNG6, WDR35, CA2, CLDN4, ABCA5, CDK1, MMP2, ZMYM2, SRPK2, MYOM2, TSNAX, SIRT3, CFAP44, DHRS11, BLOC1S5, HINT1, RNF217, PIGG, PRODH, DNAI4, DCAF13, DDX55, POU2F2, TGFBR1, ABCA13, AK5, MGST2, IL33R, PIKFYVE, TCIRG1, SGCE, RNF125, RAPGEF4, ZNF136, POPDC1, PDE9A, WASF3, C12orf76, LAMB4, GDF10, WDR36, RNF123, RBPJ, DTWD1, SEMA5B, TUBB2B, CMIP, LARS1, GOLGA2, BCL2L13, LYPD4, EXOC1, MGAT4D, UBQLN1, PODXL, TP53TG3B, IL33, SS18, RUNX1, TMEM38A, CSPG5, MAMLD1, PRIMPOL, KIF9, POTEB3, ZNF77, MFAP5, MAP3K14, TTC17, HBB, PFN2, DEFB113, IDS, CCDC17, CYLD, CUL9, OARD1, ARHGAP5, TMEM65, ANKRD26, TNFRSF10A, MVD, INTU, WDR41, PSMA6, CALHM2, SLC4A8, STIM2, SMARCA2, PWWP2B, MPP1, SIRT7, PPARG, PGM3, OPN3, NOTCH2, ZNF462, PLCB2, MCM9, MCM3AP, EFTUD2, PKDCC, SLC7A6, ARHGAP44, TCEAL7, MDN1, COQ8B, PLRG1, CBY1, CFAP36, PPP3CB, FAM50A, BPTF, ARMC2, TUBB, SLC6A12, ZNF780B, FRS2, ADAMTSL5, LRFN5, TADA1, USP54, CSDE1, MYEF2, EPM2AIP1, EIF4G1, LRP1B, TYW3, VPS13C, SKAP1, USP32, GSG1, ARMC9, SMAP1, ASIP, POLD1, SNX22, EXT2, WDPCP, OGA, NUP42, TCF25, NAT1, LIMK2, PROCA1, NLRC4, KEL, KIF27, NTM, CDKL3, ADGRE2, ZNF681, BSG, RBM38, BCL11A, DNAH3, ARHGAP9, PPP2R2B, HEXD, COL4A5, ABCB8, CEP192, ABCC6, NUMA1, SOS1, CNBD2, HDAC7, KLF6, SLC18A1, KCTD13, ZNF706, SELP, UBR1, BLOC1S1, MMP27, FGF16, CDADC1, HACL2, NRCAM, MED12L, SORBS1, RGS12, FAM53B, ENAH, ATP5MC1, UGT3A2, RASD1, MED8, HAUS6, ST7L, ATP5F1A, URGCP, DSTN, ECHDC3, MED17, PEX1, FAM9B, ALKBH8, PHOSPHO1, GRIK2, TDO2, FRMD6, CD40, MKNK1, SP140, PTPRN2, AMY2A, KHDRBS2, MYEOV, RABGGTA, FAT4, TCERG1, NAV3, FAM107B, SUMF1, HIF3A, OGT, RASSF2, SPTA1, BAZ2B, CACNA1D, ADAM32, GPR160, ORAI3, TSKU, FKBP4, FOXM1, DICER1, NUP188, PLCG2, MPP7, PPIL3, GSTM4, MYO9A, SFXN4, C20orf173, DAG1, NPRL2, CCDC191, CAND2, NLN, ZFP90, HSPBAP1, PLCD3, PDS5A, XPO4, SMARCAD1, GSDMA, KIF24, AFF3, KIF23, SLC35A5, SCP2, SLC22A4, MIPOL1, FGF11, GLIS3, ANKRD29, VDAC3, OCIAD2, STAT5A, PLXNB1, PKHD1, PRPSAP1, PPP3CC, TAF6, SLC25A27, C6, COL8A1, HGSNAT, ZNF43, KRI1, C1QTNF8, ZDBF2, CSMD1, LEF1, FRYL, ZNF718, EFEMP1, IGF2, CAPRIN1, MORN4, LMNB1, ZNF584, ZFP41, PHTF1, RAB11FIP3, SLC25A21, SKIC8, SPHK2, ELOVL2, GK, A2ML1, ALDH1A2, TJP2, CLIP2, MYH15, SYCP2, ZNF655, DPY19L3, SLC35F3, CCDC146, MED6, MTO1, PLCB1, PHF12, NUP35, LATS1, CCL5, ADGRG1, ACTG1, PSMD12, IGSF9B, SURF4, DNAH10, PHACTR3, AIRIM, FMO3, OLFML2B, NAALADL1, CFAP298, USP46, RBMS3, INPP4A, NCR3, NEK10, MROH5, TCF7L1, SHC3, TRMT5, FERMT1, ANXA2, PRRC2B, MAP1B, ERBB3, LETM2, AURKC, SSX3, CLMN, EDNRB, TRMT10B, ESD, ODR4, MBNL2, MCC, STAG3, GFAP, NDUFB5, INPP5F, CNTNAP3, CD24, PPIP5K2, MFN1, SLC2A3, TBCEL, TAGLN, FCER2, RBBP6, NMS, MOK, TAOK3, OSBPL7, COL5A3, LARP1B, APC, NDRG1, BTBD3, PDGFRA, PIK3R1, PFAS, NXNL2, DDX46, SUCO, PLEKHG5, TUB, VAPB, SYNJ1, IST1, TSC22D2, SNX31, XRN1, ZNF626, FBXW4, MDH1, DCUN1D4, ATXN7L3, PIM1, BDNF, OSBPL3, MNS1, PHACTR4, DHRS1, LGR4, TBCD, PDCD1LG2, KLHDC1, PIEZO1, VCPKMT, GSR, SLC38A11, LMAN2L, DLL3, ACOT8, LGALS9, MUC3A, PTK2, NXPE3, HNMT, GALM, DCX, RADX, METTL25, ZNF57, CBFA2T3, EXOSC5, CABP4, GNL1, SCLY, ABCC1, POLG2, CFAP119, RNF4, CD8B2, TMEM87B, TBCC, ZNF778, CENPA, TTC39C, STAU2, SNX6, ST3GAL5, PRRT2, NDUFAF6, GBP3, DNAJC2, CSGALNACT2, SLC39A4, SLC4A5, CASP5, MAP4K4, INTS3, VLDLR, IMPA2, THADA, CEP95, IL31RA, MMP24, JAZF1, STATH, SLC26A4, MEP1B, MFNG, MIEF1, WWTR1, HECW2, PDE4D, SLC35A3, LRP4, EMC1, SEC24C, ATP9B, ZMYM1, AURKB, CSRNP2, ADTRP, MED28, EFCAB13, RASA1, FBXO43, RAB31, ZBTB44, SLC15A2, GRAMD4, DECR1, TLN2, BCR, CSPP1, ATF1, PGAP1, DKK1, CNTNAP3B, CSGALNACT1, NF2, TRMT6, C2CD3, FAM90A14, OMA1, MAP3K7, UXS1, PRR5, ECT2, NPIPB8, ATRNL1, ATP6V0A4, PSEN2, ARPIN, MCUR1, ERMARD, ATP2B3, PPP3CA, IWS1, CERS5, FANCD2, NPIPA1, EXOC2, ACO1, DUSP11, TPM3, ADCY7, DDX43, CCDC110, NME5, ACTA2, SMC4, NEK11, DNAAF1, BCOR, INSR, ING1, ALDH2, NOS1, UTRN, ACER3, POTEE, SPDL1, NSFL1C, RELCH, IRF3, FASTKD1, AK9, KIF14, LIMS1, OVOL2, C9orf72, NAA25, CALCOCO2, MX1, AQP10, GLG1, PPP1R37, SPRED2, SUSD2, HEXB, TMEM67, ARHGAP17, RMDN1, SORBS2, FLVCR2, POLE3, PTBP3, USP53, CTNNA1, PITPNA, RNF130, PLCE1, TRRAP, CLEC2A, DTHD1, OGDH, VAV3, PDSS1, ATG5, SLC2A9, GSDMB, PDS5B, TMBIM6, TCF21, DMD, VWA5A, EHBP1, ZMYND11, ZNF138, ZNF836, ZFP37, PKP2, SYNJ2, UBE3A, NUDT1, ADAR, CNGA1, COLEC10, VPS9D1, GTPBP1, HDAC8, DNAJC13, DLG1, OSCP1, PRKG2, KRT74, PRKN, SLC35D2, SENP5, DIP2A, POU5F1, VPS8, GMFB, PRKAB2, PDHB, PROS1, TTLL11, CDC42BPA, SLC66A2, LAMA2, NAA60, ANKS1B, VPS50, TMTC2, DRC7, GSN, TGFBI, MFAP3L, TIAL1, MTIF3, ZFYVE9, HACD4, GSTO2, CDYL2, LRRC42, SPDYE16, WSCD1, SLCO2A1, HEG1, HDX, DNAH11, INPP1, MBD1, MYO1D, DEPDC4, TBC1D14, CIZ1, ARHGAP23, ACBD5, PPFIBP2, MPDZ, CCDC92, ZNG1B, FBXL13, PBLD, KIF5B, CD46, UGT2B11, GPAT4, TDRD6, TNNI3K, TLK1, CD37, CA5B, MPZL3, RTKN2, LIMCH1, ERMAP, GPRASP1, CCDC9B, EPHB2, EEF2K, TMEM245, ATOSA, GSAP, IL36G, RASEF, ATP13A3, AGK, IQCH, GNAS, FBXW7, GPATCH8, DDIT3, TCN2, GPR158, MYL5, MDM2, ACAD11, INPP5D, TAB2, SMCHD1, KANK1, MDFIC, BUD23, DUSP18, SELENOV, UBAP2L, TCTN1, KIAA0753, CELF2, SCYL3, VPS35L, HSPD1, HJURP, APOC1, OSMR, FCHO2, PNPLA2, FHIP2A, ZNF665, EDRF1, TNFRSF9, SPOPL, TRAPPC8, GIT1, SETDB1, SLC16A4, GSTCD, CNOT2, MYH6, ICAM2, DPP7, EME1, NFIC, TNFRSF25, TBC1D10C, OLFML3, GDPD5, MAPT, ZDHHC3, NIBAN3, RRAGC, TTC12, NBAS, PSG5, NUDT17, RHNO1, ATXN7L1, ORC2, ACIN1, SPOCK3, ATP1A4, TMBIM4, SUGP1, UIMC1, SLC16A5, KLHL4, MAN1B1, AIFM3, IRF6, LAMC1, ANP32B, IL23A, RPS6KB1, TSPAN3, DNAH1, SPCS2, KIAA0586, FAT1, RBBP4, DGCR6, QRICH2, OBP2B, ACTR10, PLAC8L1, AKT2, IGFBP7, RBPMS, SAMD1, EPHA6, MFF, ROM1, DNM2, TAPT1, ETS2, NAPA, MAP4K3, SP2, RANBP10, HEATR3, RBFOX3, AQR, LYST, RBM5, GRIN3B, TOP2A, LTA4H, TMEM120B, PRDM2, CADM1, SDCCAG8, ZBTB10, HLA-A, ATG12, GRIA1, NBEA, KIFC1, RBM47, AP2B1, CHIT1, RDH10, BST1, WWOX, HTRA2, RBP5, GALNT10, ATP10D, ZNF682, ERCC5, AKR1C3, HDIP1, ARMCX5, SEC31A, ACP6, STX18, TRIM36, LRP1, GABRA3, SFI1, EPAS1, SSBP3, RHOBTB3, GDPD1, CYTH2, SEMA3A, CA12, LRP2, REPIN1
